Gene lists read by software from the paper's tables and supplementary files (Rummagene). Names were converted to human gene symbols, whatever the organism studied; row order is not kept.

Genes (33): ABCD1, AIMP1, AIMP2, ALDH3A2, ARSA, ASPA, ATP11A, CLDN11, CNP, CYP27A1, DARS1, DARS2, DEGS1, EPRS1, GALC, GFAP, GJA1, HIKESHI, HSPD1, HYCC1, LMNB1, NKX6-2, PLP1, POLR1C, POLR3K, PYCR2, RARS1, RNF220, SLC35B2, TMEM163, TUBB4A, UFM1, VPS11
Column: 415_2023_11996_MOESM1_ESM.docx-0-GENE
Caption: Supplementary file1 (DOCX 76 KB)

Paper: PMC10770198
